Paper: PMC3898078
Gene lists read by software from the paper's tables and supplementary files (Rummagene). Names were converted to human gene symbols, whatever the organism studied; row order is not kept.

Column: 1471-2164-15-40-S1.pdf-0-Gene_Symbol
Caption: analysis, PCA for all arrays revealed that the first principal component which accounted for 5**1**  Additional file 1: Table S1Probe sets which were three fold or more up regulated in granulosa cells of small atretic follicles with respect to small healthy follicles by ANOVA in Partek, with P < 0.05 (n = 1595), in alphabetical order. Probe sets which did not have gene assignations are placed at the end of the list. The P value for multiple corrections was determined by the step-up FDR method  Click here for file
Genes (10): ABCD1 ACTN1 ABLIM1 ACSM2A ACE2 ACTA2 ABCB1 ACAD10 A2M ACSM1

Column: 1471-2164-15-40-S1.pdf-1-ACVR1
Genes (11): AGR2 ADAMTS1 AGRN AHR ALDH1A1 AHNAK ADM AIF1L ADRA1A ALB AKAP8L

Column: 1471-2164-15-40-S1.pdf-2-ALG3
Genes (9): AMH ANKH ANAPC5 ALOX12B ALKBH4 ANGPTL4 AMIGO2 ANKRD1 ALG5

Column: 1471-2164-15-40-S1.pdf-3-ANKRD10
Genes (11): AOAH SOWAHA ANXA2 ANKRD11 ANTXR2 ANXA1 AP4B1 AP1S2 ANKRD17 APBB1IP ANXA3

Column: 1471-2164-15-40-S1.pdf-4-APOB
Genes (10): ARF6 APOD ARHGEF2 ARPC1B ARHGEF11 ARHGAP32 AQP1 ARMCX3 ARF5 ARHGEF3

Column: 1471-2164-15-40-S1.pdf-5-ASB12
Genes (11): ATP2B4 ASGR1 ATG14 ASPHD1 ASCC2 ASPM ATP4A ASF1B ATF3 ATP13A2 ATP10A

Column: 1471-2164-15-40-S1.pdf-6-ATRX
Genes (11): AUTS2 BASP1 B4GALT5 BAZ1A B3GNT3 AXL BAMBI B9D2 BBOX1 AURKB PRRC2C

Column: 1471-2164-15-40-S1.pdf-7-Unnamed_1
Genes (10): BCOR BMPER BCORL1 BMP15 BOD1L1 BIRC5 BCAT1 BCAR1 BMP2 BCL6

Column: 1471-2164-15-40-S1.pdf-10-CACNA1D
Genes (9): CACNB3 CAPG CASR CARD10 CAPSL CADM1 CAST CALD1 KNL1

Column: 1471-2164-15-40-S1.pdf-11-CAV1
Genes (10): CCDC85B CBLB CC2D1B CEP85 CCDC80 CCDC43 CCDC159 CCDC3 VPS50 KYAT1

Column: 1471-2164-15-40-S1.pdf-12-CCDC97
Genes (12): CD5 CCNT1 CCNB1 CD24 CD33 CCL28 CD302 CD55 CCR3 CCL25 CCL11 CD200

Column: 1471-2164-15-40-S1.pdf-13-Unnamed_1
Genes (12): CDC6 CDCA8 CDCA2 CD96 CD99 CD83 CD9 CD84 CDC37L1 CD72 CDC20 CDCA3

Column: 1471-2164-15-40-S1.pdf-14-CDCA8
Genes (9): CENPF CEBPD CENPE CDKN1C CDH26 CFD CENPA CDH1 CENPN

Column: 1471-2164-15-40-S1.pdf-15-CFDP2
Genes (10): CKAP2L CHMP5 CFLAR CLDN1 CHST2 CFH CHRM4 CHAC1 CITED2 CKAP2

Column: 1471-2164-15-40-S1.pdf-16-CLDN1
Genes (11): CLIC4 CLDN16 CMBL CNNM2 CMTM3 CLU CNN1 CLDN5 CLDN6 CLEC4E CLDN11

Column: 1471-2164-15-40-S1.pdf-17-COL10A1
Genes (9): COL12A1 COL6A6 COL4A5 COL6A1 COL1A2 COL18A1 COL3A1 COMMD4 COL4A1

Column: 1471-2164-15-40-S1.pdf-18-CORO1A
Genes (11): CPEB4 CRYAB CPXM2 CRP CSDC2 CPEB2 CRISPLD2 CPT1A CPB1 CRABP2 CPS1

Column: 1471-2164-15-40-S1.pdf-19-CSN2
Genes (10): CTSH CCN2 CTR9 CSN3 CSNK2A1 CSNK1G2 CSTB CTSB CSNK1E CSRNP1

Column: 1471-2164-15-40-S1.pdf-20-CTSK
Genes (10): CUL7 CXCL17 CTSZ CYLD CYLC1 CYP19A1 CTSS CYP21A2 CWC22 CTTNBP2NL

Column: 1471-2164-15-40-S1.pdf-21-CYP4F2
Genes (7): DAB2 DAPP1 DBT CCN1 CYTH3 DBNDD2 DCLK1

Column: 1471-2164-15-40-S1.pdf-22-DCN
Genes (11): DENND3 DCT DDX5 DDAH1 DIO1 DDAH2 DCN DENND2D DKK3 DCP1A DEFB4A

Column: 1471-2164-15-40-S1.pdf-23-DLGAP4
Genes (12): DSG1 DPH3 DUSP1 DSTN DOK2 DYNLT3 DUSP14 E4F1 DOCK5 DNAJB1 DPH5 DUSP7

Column: 1471-2164-15-40-S1.pdf-24-EBNA1BP2
Genes (10): EEFSEC EGR1 EFNA4 EFHD2 ECT2 EEF1A1 EGLN1 EFNA5 EFHD1 EDNRA

Column: 1471-2164-15-40-S1.pdf-25-EHMT2
Genes (8): EIF4G3 ELMOD3 EMID1 ELMO1 EIF2AK4 ELMO2 ADGRL4 ELK1

Column: 1471-2164-15-40-S1.pdf-26-EML1
Genes (10): ERRFI1 ENSA EPAS1 EPB42 ETNK2 ENO2 EPYC EPDR1 ERP27 ERCC6L

Column: 1471-2164-15-40-S1.pdf-27-F2RL2
Genes (12): FAT1 FAIM FABP4 FBLIM1 FABP5 FBLN2 FBN1 FBXO32 FAM32A SACK1D FHIP1B EEF1AKMT3

Column: 1471-2164-15-40-S1.pdf-28-FBXO33
Genes (10): FHOD3 FBXO5 FERMT2 FGFR2 FBXO33 FGFBP1 VEGFD FHL2 FGF10 FHL3

Column: 1471-2164-15-40-S1.pdf-29-FIGNL1
Genes (11): FILIP1L FOXP1 FLNB FN1 FOXO1 FLVCR2 FNBP1L FMO2 FOSL2 FOS FLRT2

Column: 1471-2164-15-40-S1.pdf-30-FSCN1
Genes (10): GABARAPL1 GALNT13 GADD45A FYTTD1 GAL FSHB FYN FST FSHR FXYD7

Column: 1471-2164-15-40-S1.pdf-31-GC
Genes (11): GIT2 GEMIN8 GINS3 GIMAP7 GDPD1 GCNT1 GCA GCLC GFPT2 GEM GIMAP8

Column: 1471-2164-15-40-S1.pdf-32-GLIPR2
Genes (8): GNA14 GNG2 GPN3 GOLPH3L NOP53 GOSR1 GMFG GPM6A

Column: 1471-2164-15-40-S1.pdf-33-GPR128
Genes (11): GPSM3 GPRC5B GPT GSN C5AR2 GPS2 GPX3 GPR61 GPRC5A GPX2 GPR155

Column: 1471-2164-15-40-S1.pdf-34-GSTM1
Genes (11): GTF2E2 GUCA2A GTF2F2 HAND1 GTF2H4 HAUS4 LARGE2 HDAC5 HDAC7 GUCA1A GUCY2F

Column: 1471-2164-15-40-S1.pdf-35-HEATR1
Genes (10): HMBOX1 HEG1 HRG HOXB2 HJURP HHEX HMGCS1 HECA HNRNPH3 HMMR

Column: 1471-2164-15-40-S1.pdf-36-HSD17B1
Genes (9): HTR1D HYDIN HTR2A HSPA1A ID3 ID1 HYOU1 HSP90AA1 HTR4

Column: 1471-2164-15-40-S1.pdf-37-IER3
Genes (9): IGFBP5 IGF2 IFITM1 IGFBP6 IFITM3 IGF2R IFIT2 IFI30 IGF1

Column: 1471-2164-15-40-S1.pdf-38-Unnamed_3
Genes (13): IL7 IL1A IL20RA INHA IHH ING4 IL18R1 IL21 IL18 IGL IL17RE ILF3 IL17RA

Column: 1471-2164-15-40-S1.pdf-40-INHBA
Genes (10): ITGB3 ISG20 INSIG2 IPMK JAK1 INTS7 INSIG1 JAG1 IRAK1BP1 IP6K2

Column: 1471-2164-15-40-S1.pdf-41-JAKMIP1
Genes (9): KCNJ2 JARID2 JUNB JAM3 KCNE1 KCNIP2 JUN KANK2 KCNJ15

Column: 1471-2164-15-40-S1.pdf-42-KCNMB4
Genes (10): KIR2DL5A KIAA1549 KLC2 KLC1 KLF6 KIF20A KIFC1 KIF23 KHDRBS1 KCTD10

Column: 1471-2164-15-40-S1.pdf-43-KLF6
Genes (11): KLF6 LAMC2 KLHL28 KRT8 LAMB1 KRT18 KLK4 KLHL29 KLHL24 KLHL36 KLHL33

Column: 1471-2164-15-40-S1.pdf-44-LAMC2
Genes (11): LAMC3 LGALS3 LEF1 LHFPL2 LARP7 LEMD2 P3H2 LDB1 LAT LHFPL6 LEO1

Column: 1471-2164-15-40-S1.pdf-51-LPO
Genes (11): LUM PLPPR2 LY6G6C LYZ LRRFIP1 LSS LRCH1 LSG1 LUC7L3 LTA LY9

Column: 1471-2164-15-40-S1.pdf-52-MAD2
Genes (10): MAGI3 MAP1B MAP2 MAP2K3 MAL2 TAB3 MAGI1 MAP1LC3C MAP4K1 MAFK

Column: 1471-2164-15-40-S1.pdf-53-MAP7D1
Genes (12): MARCKSL1 MCAM MAP9 MERTK METRNL TLNRD1 MCM10 MDC1 MDK MAPT MARCKS METTL2B

Column: 1471-2164-15-40-S1.pdf-54-METTL7B
Genes (8): MICALL2 MICB MICAL2 MIA3 MGP MEX3C MICAL1 MGST2

Column: 1471-2164-15-40-S1.pdf-55-MIR221
Genes (10): MORF4L2 MMP11 MLLT11 MLKL MOB3B MPDZ MMP23B MMP3 KMT2C MMP7

Column: 1471-2164-15-40-S1.pdf-56-MPHOSPH8
Genes (10): MTPN MTUS1 MXRA5 MRPS28 MTA3 MTHFSD MUC15 MVP MXI1 MTMR3

Column: 1471-2164-15-40-S1.pdf-57-MXRA8
Genes (12): NDRG4 MYLK NDRG1 NCAPH NARS1 MYO1D NFE2L2 NAGK NDP MYCBP2 NCOA6 MYO5C

Column: 1471-2164-15-40-S1.pdf-58-NFIA
Genes (9): NQO1 NMI NID2 NOS2 NFIL3 NNAT NFKBIA NGFR NPC2

Column: 1471-2164-15-40-S1.pdf-59-NR2F1
Genes (11): NTRK3 NTN4 OCIAD2 NUSAP1 OASL ODF2L NUAK1 NR5A1 NXPH2 NR4A2 NT5E

Column: 1471-2164-15-40-S1.pdf-60-ODZ3
Genes (10): OLR1 OPN1LW OSTF1 P2RY10 OIP5 P4HA2 OPCML P2RX5 OLFML1 OPRM1

Column: 1471-2164-15-40-S1.pdf-61-PA1
Genes (10): PCLAF PCOLCE2 PDK4 PDGFRA PDE4D PDCD10 PDCD4 PCDH7 PDE6A PDE6G

Column: 1471-2164-15-40-S1.pdf-62-PDK4
Genes (12): PDLIM1 PELI1 PHACTR1 PDLIM4 PDLIM3 PEX11B PEAR1 PGF PEG3 PDPN PECAM1 PDK4

Column: 1471-2164-15-40-S1.pdf-63-PHF20L1
Genes (11): PLA2G1B PKIB PIGT PKIG PJA2 PIM1 PIK3CA PIPOX PIK3CD PILRA PHLDA1

Column: 1471-2164-15-40-S1.pdf-64-PLA2G2D1
Genes (8): PLEKHG2 PLEK PLAT PLAUR PLEKHB2 PLCL2 PLEKHO1 PLEKHF2

Column: 1471-2164-15-40-S1.pdf-65-PLIN2
Genes (11): PLXNB2 PLXND1 POLR3D PLLP PLP1 POSTN PNLIP PLXDC2 PNMT PNLIPRP2 PLSCR4

Column: 1471-2164-15-40-S1.pdf-66-POU1F1
Genes (11): PPIE PPFIBP1 PRSS23 PRSS22 SLC66A3 PRCC PRICKLE1 PPP3CC PRELP PRC1 PRKAG2

Column: 1471-2164-15-40-S1.pdf-67-PSMB10
Genes (11): PXDN PTX3 NECTIN2 PTPN5 SERPINB6 PTGFRN PYGL PTPRN2 PTPRK PTPN21 PTTG1

Column: 1471-2164-15-40-S1.pdf-68-PYGL
Genes (11): RALA RABEP1 RASAL2 RAB31 RAB22A RAD51AP1 RAD52 RAB7A QSOX1 RASA2 RAP2C

Column: 1471-2164-15-40-S1.pdf-69-RASGEF1A
Genes (9): RBM17 RBBP8 RBFOX2 RASSF2 RBL2 RBM3 RBKS RBM25 RASGRP4

Column: 1471-2164-15-40-S1.pdf-70-RBMS2
Genes (10): RFX5 RHBG RGS3 RGS2 REXO2 RELN RHO RBP1 RCN3 RCN2

Column: 1471-2164-15-40-S1.pdf-71-RIC3
Genes (9): RIOK2 ROCK1 RIPK3 RND3 RILPL2 RNFT1 RNF20 RNF168 RNF8

Column: 1471-2164-15-40-S1.pdf-72-ROCK2
Genes (11): SAT1 SCAND1 RSPO3 RPS6KA4 SCAP RSPH9 RSAD2 RPIA RSRC2 RSPH10B S100A11

Column: 1471-2164-15-40-S1.pdf-73-SCD
Genes (11): SCN5A SCG3 SEPTIN4 SELL SDC4 SERPINB2 SCG2 SDC2 SELP SCG5 SELENOP

Column: 1471-2164-15-40-S1.pdf-74-Unnamed_1
Genes (10): SERPINE1 SGO1 SERPINI2 SH3GL2 SGK1 SERTAD1 PNISR SERPINB8 SH3BP5 SERPINB6

Column: 1471-2164-15-40-S1.pdf-75-SH3KBP1
Genes (10): SH3RF1 SHCBP1 SLC10A2 SKAP1 SLC16A3 SKA3 SHISA2 SLC12A8 SLC13A2 SHF

Column: 1471-2164-15-40-S1.pdf-76-SLC17A5
Genes (10): SLC25A29 SLC25A17 SLC24A1 SLC25A34 SLC38A11 SLC27A3 SLC4A2 SLC39A8 SLC40A1 SLC37A2

Column: 1471-2164-15-40-S1.pdf-77-SLC7A1
Genes (11): SMAGP SNN SMAD3 SMN1 SNTB2 SNAI2 SNRNP200 SMS SLCO2B1 SLITRK2 SLC8A1

Column: 1471-2164-15-40-S1.pdf-78-SNX9
Genes (11): SON U2SURP SPP1 SPON2 SPEF1 SPOCK2 SPPL2B SPARC SPAG5 SPATS2L SRGN

Column: 1471-2164-15-40-S1.pdf-79-SRP14
Genes (10): STAC3 STAC STARD3NL STC1 STAT3 STAR STAU1 STEAP1 ST6GAL1 STK17A

Column: 1471-2164-15-40-S1.pdf-80-STK38L
Genes (11): SVIL SYNCRIP SYAP1 TACC2 SYNGR3 STRA6 SYT11 SULT1A1 SYNE1 SYNPO SWAP70

Column: 1471-2164-15-40-S1.pdf-81-TAGLN
Genes (10): TCN2 TRA TAGLN2 TASP1 TCF3 TCF7L2 TBKBP1 TAX1BP3 TCP11L2 TAGLN3

Column: 1471-2164-15-40-S1.pdf-82-TCRA
Genes (9): TGIF1 THBS2 TGFBR2 TRA TFPI TFAP2A TDRD7 TIMP1 TFDP2

Column: 1471-2164-15-40-S1.pdf-83-TIMP1
Genes (6): TIMP2 TMEM138 TLN1 TJP2 TLE1 TMED6

Column: 1471-2164-15-40-S1.pdf-84-TMEM139
Genes (10): VMP1 SLC35G1 TMIGD2 TMEM216 TNFAIP6 TNFRSF12A TMEM14A TMEM176A TMEM176B TNFRSF1A

Column: 1471-2164-15-40-S1.pdf-85-TNFRSF25
Genes (7): TNNC1 TNFRSF6B TOP1 TOP2A TOPORS TNPO1 TP53INP1

Column: 1471-2164-15-40-S1.pdf-86-TPX2
Genes (8): TRANK1 TRIB1 TRNAU1AP TPX2 TRAM2 TRIB2 TRIM8 TRB

Column: 1471-2164-15-40-S1.pdf-87-TROAP
Genes (11): TSPO TTYH1 TSC22D3 TUBB6 TYRO3 TSHB TRPA1 TRPM6 TYRP1 UACA TSC22D1

Column: 1471-2164-15-40-S1.pdf-88-UBE2A
Genes (11): VCL USF1 VAT1 UST UGT2B11 UBN2 VEGFA USP28 UBE2C UPK1A UHRF1

Column: 1471-2164-15-40-S1.pdf-89-VGLL1
Genes (11): NSD3 VPS52 WDR46 WASL VSX1 VNN1 VPS13B WDR76 WDFY4 WDR44 WDR87

Column: 1471-2164-15-40-S1.pdf-90-XCL2
Genes (10): ZDHHC23 ZBTB4 ZNF281 ZFP36L1 YBX2 ZMIZ2 ZC3H8 YPEL5 ZFYVE1 ZNF274

Column: 1471-2164-15-40-S1.pdf-91-ZNF292
Genes (7): ZNF521 ZNF317 ZNF462 ZNF385A ZNF398 ZNHIT3 ZNF608

Column: 1471-2164-15-40.pdf-2-Gene_symbol
Genes (38): GNG2 FILIP1L BMP2 MDK CDKN1C PLAUR BAMBI TNFRSF6B SLITRK2 DBNDD2 GSN DKK3 OLR1 FERMT2 ARPC1B TNFRSF12A SCG2 CCN2 SPP1 TAGLN CLDN5 CAPG NDP CFLAR CAV1 SVIL TUBB6 PRICKLE1 SYNE1 IL18 CDC37L1 MAP1LC3C TOPORS MICALL2 XCL1 MICAL1 NDRG1 PDGFRA

Column: 1471-2164-15-40.pdf-2-Gene_symbol_1
Genes (34): IL10RA NR4A2 CMTM3 LMNA SCG5 TNFRSF25 MICAL2 MTMR3 FBLIM1 PDCD10 DYNLT3 EFNA5 JAG1 ELMO1 PTPRK IFITM3 ACVR1 B9D2 CD302 IL17RA TPGS1 ROCK1 ABLIM1 GPRC5B ELMO2 PLXND1 MAP9 SNTB2 GPR155 ANGPTL4 FHOD3 MARCKSL1 TNFRSF1A BAZ1A

Column: 1471-2164-15-40.pdf-3-Unnamed_0
Genes (33): GPM6A KCNMB4 SH3RF1 COL5A2 KRT18 LAMB1 PRSS23 GABARAPL1 CCN1 CLIC4 CSTB TDRD7 TIMP1 RELN KRT8 PTX3 CALD1 SDC2 MGP SERPINB8 FBLN2 PLAT DCN RBM24 RBM17 GIT2 LGALS3 ANXA1 MMP23B RBMS2 THBS2 PRPF38B SERPINE1

Column: 1471-2164-15-40.pdf-3-Unnamed_2
Genes (33): JAM3 HNRNPH3 AMIGO2 COL4A5 COL18A1 KLHL36 KCNJ2 CADM1 KCTD10 SERPINB2 CTSK SDC4 SPARC CCDC80 FBXO32 SNRNP200 SELENOP COL6A1 TIMP2 ANTXR2 COL12A1 CTSB PLEKHB2 LYZ PLEKHG2 EBNA1BP2 MAGI3 SCAP CPEB4 GEMIN8 CTSZ FBN1 SPON2

Column: 1471-2164-15-40.pdf-4-Unnamed_0
Genes (36): HDAC7 NFIL3 VAT1 KLF6 ATRX ID3 APOD KANK2 FABP5 JARID2 SLC40A1 STAR ANKRD1 CITED2 CEBPD EIF2AK4 SLC39A8 MXI1 FOSL2 RBFOX2 ZNF292 SNAI2 SLC17A5 LITAF GFPT2 USF1 NNAT BCL6 CTR9 NMI A2M MRPS28 EGR1 ID1 JUN ATF3

Column: 1471-2164-15-40.pdf-4-Unnamed_2
Genes (36): ILF3 RBP1 SYT11 ZNHIT3 MORF4L2 SLC25A17 MPHOSPH8 CSDC2 FABP4 ZC3H8 GTF2E2 BASP1 GTF2H4 LARP7 ZMIZ2 ANKRD10 CYTH3 LEO1 CSRNP1 EIF2AK4 PTPRN2 TGIF1 RAB31 TCF3 LEF1 SNX9 RIOK2 GPS2 TCN2 CIRSR NPC2 MAFK NFKBIA AP1S2 KHDRBS1 OSTF1

Column: 1471-2164-15-40.pdf-5-QSOX1
Genes (39): GLRX PLSCR4 CD99 ZNF462 ARHGEF3 GIMAP8 LMTK2 LUC7L3 CD200 SH3KBP1 TP53INP1 PELI1 DAPP1 GEM ARHGEF11 RPIA POSTN PYGL PLIN2 ERRFI1 SH3BP5 PIGT RSPO3 MYCBP2 PLXDC2 ENPP5 GAL CD55 PXDN NTN4 DUSP1 SATL1 CPT1A PKIB CA2 FBXO33 DDAH2 TCIM WDFY4

Column: 1471-2164-15-40.pdf-5-SETD7
Genes (37): PIK3CA WDR44 RCN2 STK17A NAGK CHST2 EGLN1 RASA2 RAB22A AKAP8L RASAL2 MGST2 CSNK1G2 ALDH1A1 NSD3 VAV2 INSIG2 IRAK1BP1 SHTN1 DUSP7 ZNRF1 PIM1 CFH IFITM1 EFHD2 MARCKS MERTK GDPD1 B4GALT5 PTPN5 HYCC2 NT5E SMS ZNF317 C1orf35 JAK1 DAB2

Column: 1471-2164-15-40.pdf-5-RNF20
Genes (37): OCIAD2 ARHGAP32 DDAH1 FAM32A UST S100A11 ASCC2 ERBB2 IP6K2 DPH5 ALKBH4 PIK3CD CSNK2A1 PTPN21 ENO2 STK38L MAP2K3 TSC22D3 SAFB2 BCAR1 RNF8 PLCL2 SHISA2 UACA RALA CBLB CARD10 RAB7A FYN TYRO3 DOCK5 LHFPL2 BMPER CORO1A PPIE ARF5 RBKS

Column: 1471-2164-15-40.pdf-6-KIAA0408
Genes (28): PDLIM4 PHF3 ODF2L ERRFI1 EML1 ANXA2 ZDHHC23 MTURN TMEM176A NDRG4 ZNF521 GOLPH3L ZNF608 CRYAB SRP14 RSRC2 KIAA0232 TMEM14A GLIPR2 DEPP1 PLEKHO1 KLHL28 MXRA5 C12orf75 MXRA8 TACC2 SDE2 BTBD3

Column: 1471-2164-15-40.pdf-6-DENND3
Genes (27): TMTC2 YPEL5 CD83 AOPEP PKIG TES CLU PBDC1 MTA3 DPH3 SHF LIMCH1 MAP1B SLC66A3 KLHL24 NOP53 CTTNBP2NL CUL9 CCDC174 LSG1 CCDC85B MAP7D1 LRCH1 C1QTNF6 ARHGEF2 LHFPL6 HECA

Column: 1471-2164-15-40.pdf-6-IRGQ
Genes (27): SMIM12 BORCS8 CASTOR2 METRNL AUTS2 PRRC2C PPFIBP1 TMEM131L MLLT11 TCP11L2 GPN3 TMEM176B ZFYVE1 SNN MACIR FHIP1B ANKRD11 SYAP1 ARMCX3 DEFB4A NIBAN2 BOD1L1 ATG14 COMMD4 OGFOD3 FLRT2 TLNRD1

Column: 1471-2164-15-40.pdf-7-Gene_symbol
Genes (38): ECT2 KIFC1 FST FSHB MYO1D BUB1B RAD51AP1 CKAP2L TMEM216 FSHR PLP1 NUSAP1 AMH OPRM1 CDCA8 HJURP HAUS4 FGFR2 NTRK3 LTA MDC1 GPRC5A CENPE HTR2A JAKMIP1 KLC2 ANAPC5 TRIB2 IL17RE TMEM138 F2RL2 CNNM2 VEGFA INHBA IL18R1 RHO IL21 TOP2A

Column: 1471-2164-15-40.pdf-7-Gene_symbol_1
Genes (36): C5AR2 CENPN FGF10 CCL11 ADRA1A TPX2 SYNPO IL7 INHA SGO1 CD5 GINS3 EDNRA ADGRG7 CCNB1 ITGB3 OPCML CDC6 ERCC6L BUB1 PRCC CD72 GPR61 HMMR CCL28 SKA3 KNL1 CDC20 LEMD2 RIPK3 CCL25 ASF1B RSPH9 SRGN VEGFD CDH26

Column: 1471-2164-15-40.pdf-7-Gene_symbol_2
Genes (34): HTR4 TNNC1 FGFBP1 MAPT SACK1D NR5A1 CHRM4 PHACTR1 IL1A OPN1LW MCM10 CKAP2 CASR CENPF ASGR1 NCAPH IL20RA ASPM CDCA2 HTR1D TSHB AHR MYO5C CDCA3 CCR3 IGF1 KIF23 P2RY10 MAD2L1 PRC1 AURKB HEG1 OIP5 GMFG

Column: 1471-2164-15-40.pdf-8-Unnamed_0
Genes (31): LDB1 VSX1 AQP1 CUL7 KCNJ15 KLK4 TTYH1 CPXM2 LAMC2 DCP1A FXYD7 POLR3D ZNF385A PRSS22 USP28 FAT1 HOXB2 SELL EPYC YBX2 CCNT1 MUC15 SRCAP ELK1 TRPA1 VGLL1 TFPI PRELP NARS1 INSIG1 ZFHX3

Column: 1471-2164-15-40.pdf-8-Unnamed_2
Genes (26): POU1F1 EPB42 ZNF274 CLEC4E COL10A1 IRF2BP1 NCOA6 CC2D1B BCORL1 TASP1 MMP3 SERPINI2 EPDR1 DSG1 EEF1A1 SLC8A1 PECAM1 CACNA1D EHMT2 TRIM8 TFAP2A SLC25A34 PGA5 ZBTB4 SYNGR3 NSD1

Column: 1471-2164-15-40.pdf-9-SKAP1
Genes (27): BCL9 MZB1 SPEF1 C6 KLHL29 STAC CAMP CSN2 AGR2 CRISPLD2 KLHL33 HRG EFHD1 CCDC3 MOB3B PCLAF STAC3 CEP85 TMIGD2 RBL2 NXPH2 RASGRP4 C9orf152 MEX3C MTHFSD WDR76 PTGFRN

Column: 1471-2164-15-40.pdf-9-RPS6KA4
Genes (26): ELMOD3 SLF2 APOBEC4 HYOU1 TMED6 PIP MPDZ CRP PEAR1 TAGLN3 VPS50 CYLC1 GCA RASGEF1A OLFML1 SOWAHA LY9 EPCIP PLEK EMID1 IFIT2 VWA8 CCDC159 RGS3 PERM1 PAGR1

Column: 1471-2164-15-40.pdf-9-LY6G6C
Genes (21): MICA PLEKHF2 IFI44L DENND2D WDR87 CAPSL GUCA2A CHAC1 CCDC97 MLKL BIRC5 C6orf47 UBN2 ASPHD1 HYDIN PRR32 CCDC43 TMEM139 ANKRD17 FIGNL1 GIMAP7

Column: 1471-2164-15-40.pdf-14-Upstream
Genes (7): FOXO4 HNF1A TP53 CEBPB RXRA MYCN MYC
